Paper: PMC2721412
Gene lists read by software from the paper's tables and supplementary files (Rummagene). Names were converted to human gene symbols, whatever the organism studied; row order is not kept.

Column: pgen.1000590.s008.xls-OxPhos_Subunits-Human_Name
Caption: compendium, and a manually curated gene set of nuclear-encoded structural OxPhos subunits (Figure 2A, **Table S4**)  The OxPhos pathway query gene set. Genes previously validated as structural subunits of OxPhos (“citation” column) were mapped to Affymetrix platforms (see Materials and Methods). Genes used in the query set of expression screening are marked by an asterisk. Some OxPhos structural subunits are encoded by the mitochondrial genome and are not well measured by Affymetrix platforms. Additionally, some subunits are tissue specific or are only present in either human or mouse. These are shown in the table but were not included in the query gene set.(0.05 MB XLS)  Click here for additional data file
Genes (96): MT-CYB, NDUFV3, SDHC, NDUFB2, NDUFS7, ATP5F1C, NDUFS6, ATP5PF, COXFA4, MT-ATP8, COX7C, NDUFS8, NDUFB3, NDUFB11, ATP5F1D, ATP5F1E, COX7A2, NDUFS2, MT-CO1, COX4I1, NDUFA11, MT-ND1, CYCS, NDUFA12, COX8C, NDUFA5, MT-ND6, NDUFA1, ATP5MC3, COX4I2, ATP5F1A, NDUFAB1, ATP5PB, NDUFA10, NDUFA7, COX7A1, NDUFB8, NDUFS4, NDUFA8, NDUFV1, NDUFS3, NDUFB9, UQCRH, NDUFB4, UQCRQ, NDUFV2, SDHA, MT-ATP6, MT-CO2, NDUFA3, ATP5MC2, MT-ND5, NDUFA9, NDUFC2, COX8A, MT-ND4, MT-CO3, ATP5ME, NDUFB10, ATP5MF, NDUFA13, MT-ND3, NDUFA2, UQCRB, MT-ND2, NDUFS5, UQCRC1, ATP5MC1, COX6A1, NDUFC1, ATP5PD, NDUFB6, CYC1, COX6B1, DMAC2L, UQCR11, SDHD, SDHB, NDUFB1, NDUFS1, NDUFB7, COX6B2, COX6A2, NDUFB5, UQCRFS1, ATP5PO, NDUFA6, COX5A, COX5B, ATP5F1B, ATP5MG, MT-ND4L, COX6C, COX7B, UQCR10, UQCRC2

Column: pgen.1000590.s007.xls-TableS3_Chol_Expression_Screen-Symbol
Caption: also recovered the LDL receptor, SREBF2 and INSIG1, three well-known regulators of this pathway (**Table S3**)  Results of the cholesterol biosynthesis expression screen. The top 41 genes resulting from the cholesterol expression screen sorted by their probability of co-expression with the cholesterol gene set after data integration of all human and mouse microarray data sets (“Human&Mouse” column). We also include the probabilities resulting from data integration of each platform alone or of each species, human or mouse, alone. The Affymetrix probeset yielding the highest probability of co-expression for each gene is given for each platform. Genes are identified by their NCBI homologene ID (HID). Cholesterol pathway genes used as the query gene set are identified by a “1” in the “Cholesterol” column.(0.03 MB XLS)  Click here for additional data file
Genes (40): AACS, HMGCR, HSD17B12, FDPS, RDH11, IDI1, ACSL3, SREBF2, FDFT1, CYP51A1, FADS1, SC5D, MSMO1, ERG28, EBP, DHCR24, SCD, DHCR7, TMEM97, HSD17B7, INSIG1, FADS2, DBI, LSS, HMGCS1, FASN, ACAT2, PMVK, PCYT2, MVD, NSDHL, MMAB, TM7SF2, LDLR, MVK, SQLE, ACLY, TUBB4B, STARD4, SLC25A1

Column: pgen.1000590.s006.xls-TableS2_Chol_GeneSet-Human_Symbol
Caption: [29]. We manually curated a set of 19 genes encoding established cholesterol biosynthesis enzymes (**Table S2**)  The cholesterol pathway gene set used in expression screening. Genes directly involved in cholesterol biosynthesis were mapped to each Affymetrix platform. In cases where multiple probesets match a gene, we chose the probeset exhibiting the least cross-hybridization at the sequence level according to Affymetrix annotations.(0.02 MB XLS)  Click here for additional data file
Genes (19): LSS, HMGCS1, MSMO1, SC5D, CYP51A1, HMGCR, DHCR7, MVD, EBP, SQLE, FDPS, PMVK, MVK, IDI1, FDFT1, NSDHL, HSD17B7, DHCR24, TM7SF2
